Paper: PMC4923008
Source: Rummagene, which extracts columns of genes from supplementary tables. Genes are given as human symbols even where the study used another organism, and not in the table's order.

Column: 40064_2016_Article_2353.nxml--Gene_examined
Genes (10): MTHFR CASP8 MIA COL9A1 COL1A1 TBX4 GLI3 SLC26A2 PAX5 NAT2
